Source: Rummagene, which extracts columns of genes from supplementary tables. Genes are given as human symbols even where the study used another organism, and not in the table's order.

Genes (5): CXCR3, FOXP3, GAPDH, IL17A, IL4
Column: v1.xml-TABLE_1-Gene_names

Paper: PMC13627318
